Paper: PMC3138818
Gene lists read by software from the paper's tables and supplementary files (Rummagene). Names were converted to human gene symbols, whatever the organism studied; row order is not kept.

Column: v1.xml-Table_1-Gene_Symbol
Genes (35): ABAT, ABCA5, CD38, CEP128, COMMD1, COMMD6, CYBRD1, E2F2, EBI3, GPR137B, GPSM2, HMGB2, HNRNPA3, IER3IP1, KCTD21, LBR, LYRM9, MAP3K8, MCM6, MTAP, NASP, NEK6, NFAT5, NRG2, OLA1, PIP5K1C, RASGRP2, RRM2, SCAMP1, SLC12A8, SLC44A1, SLC6A4, TPD52, TXNRD1, ZMAT3
